Paper: PMC9727864
Source: Rummagene, which extracts columns of genes from supplementary tables. Genes are given as human symbols even where the study used another organism, and not in the table's order.

Column: 12864_2022_9041_MOESM2_ESM.xlsx-Sheet1-List_of_genes_downregulated_and_having_hypermethylated_promoters_post_ST08_treatment
Caption: 5 µg of genomic DNA isolated from treated MDA-MB-23**1**  Additional file 2. List of genes up/down regulated and having hypo/hyper-methylated promoters post ST08 and ST09 treatment
Genes (73): INSIG2, LAMA3, SEL1L3, ZNF518A, HOXB7, PRSS12, SIRPA, CRISPLD1, NUP210, LOX, CA12, SPINT1, MEGF6, DNMT3A, CELF2, LCA5, RIMKLB, VSNL1, GALNT12, COLGALT2, PON3, ST6GAL1, PLB1, HMGN5, LY75, TFPI, ARHGAP40, CHD1, CARD16, CYP24A1, ENTPD3, CCDC68, NEXN, CCBE1, HNRNPH1, TRMT9B, ENTREP1, GRAMD1B, MYO1D, PTP4A2, IL1B, UACA, GDF15, NEO1, CCL28, FAM149A, PTK7, PDE4D, PPFIA4, CPD, TMPRSS2, ICA1, DSP, ARRDC3, TENM3, SLC35F4, CTSF, PPIG, KLRC4-KLRK1, APBB1IP, ASPH, CCDC28A, ADAMTS14, ACVR1C, GPNMB, CFI, CDKL5, MCAM, GLIPR2, NR3C2, LMBRD1, TXNIP, FN1

Column: 12864_2022_9041_MOESM2_ESM.xlsx-Sheet1-List_of_genes_upregulated_and_having_hypomethylated_promoters_post_ST08_treatment
Caption: 5 µg of genomic DNA isolated from treated MDA-MB-23**1**  Additional file 2. List of genes up/down regulated and having hypo/hyper-methylated promoters post ST08 and ST09 treatment
Genes (71): SLC30A8, CDH13, DEGS2, SPARC, GRHL3, ALDH3B2, FTCD, NUP210L, RPL39, RPLP1, JAKMIP3, S100A8, FTH1, BTNL8, ATP2A3, RPL8, CBLC, HNF4A, CACNG2, DAPK1, CDH26, CHN2, F2RL2, GNA14, SERPINA3, PRELID1, DGKG, SELPLG, PPP1R16B, COX6C, GNG2, CLEC11A, SLC22A17, SLCO2B1, TLK2, NCOA2, BCAN, ADAMTS1, PGR, COX6A1, CACNA1A, ABCC11, PTPRT, AKAP6, FXYD6-FXYD2, PHACTR1, TG, DOC2A, MMP2, SULT1A1, ADA2, RPL37, SYK, THY1, SULF2, BEND5, ATP5ME, HHLA2, BLVRB, DAAM2, RPS15A, GPR65, NHP2, FKBP10, CMKLR1, UBE2S, KCNB1, EGF, DDX53, GDF9, SYNE1

Column: 12864_2022_9041_MOESM2_ESM.xlsx-Sheet1-List_of_genes_downregulated_and_having_hypermethylated_promoters_post_ST09_treatment
Caption: 5 µg of genomic DNA isolated from treated MDA-MB-23**1**  Additional file 2. List of genes up/down regulated and having hypo/hyper-methylated promoters post ST08 and ST09 treatment
Genes (67): CEACAM1, CYTH3, GJB3, F2RL1, ADORA2A, SRPX, DENND2A, TMPRSS2, CFP, ENTREP1, PRSS12, POTEE, TLN2, STMN3, CWH43, RHOJ, SPOCD1, NGFR, SOCS2, CHRM2, GRIK4, FJX1, VIPR1, IFT46, CH25H, RAB37, LTBP1, PTK7, GIPC2, COLGALT2, SNRPN, MDGA2, MEST, TMEM129, SLCO4A1, GSN, TNS1, IL1B, PSME1, NAPEPLD, APLN, LRRC20, CELF2, ITGB2, IFITM1, AQP5, MGLL, TMC8, PGF, SYN3, ACOXL, FAT3, PAQR8, LGR6, SCN5A, ROR1, PCSK9, SYT2, KCTD14, KISS1, RPS6KA2, SYN2, CCDC158, CSMD3, BCAM, APBB1IP, PPL

Column: 12864_2022_9041_MOESM2_ESM.xlsx-Sheet1-List_of_genes_upregulated_and_having_hypomethylated_promoters_post_ST09_treatment
Caption: 5 µg of genomic DNA isolated from treated MDA-MB-23**1**  Additional file 2. List of genes up/down regulated and having hypo/hyper-methylated promoters post ST08 and ST09 treatment
Genes (153): OTUD6B, ZNF829, SLC22A23, TPM3, DSCAM, DNM1, CHD9, NBN, RABGAP1L, RPL18A, ZNF432, MYO15B, USP53, ZDHHC17, IRAG2, IFI44L, F2RL2, EXOC5, PLEKHG4B, ZNF790, DPH3, SETD7, LNX1, TMEM91, KRR1, UBE2V2, GCKR, AGR2, ZNF451, SCAPER, GLMN, IGF2BP3, SCOC, HSPD1, CCNE2, SENP6, TFAM, COX7C, TRMT10A, SLCO5A1, MYH14, ABRAXAS2, ATM, RBBP8, SPATA17, AIM2, DMXL2, MX1, ANKDD1B, ODF2L, ATL1, BRCA1, BEST1, KIAA1143, SLCO2B1, SAT1, UBA6, CUL2, PPIL4, NEK2, HSPE1-MOB4, PCSK1N, HSP90AA1, DYNLT3, SASS6, H4C8, GMFB, TMC1, TRIM16, FAM13C, SLC39A10, EGF, TOPORS, TOP2B, NCKAP1, ERBIN, BCAN, P2RY6, NEDD1, CARD14, GREB1, TTC21B, NRCAM, JAKMIP3, RUNDC3B, ZHX1, IL6ST, SEL1L3, ZNF37A, BBS7, ATXN3, KCNJ6, ANK3, TRIM2, NECAB2, MLH3, ESCO2, RPLP1, SETX, SUCO, NUP210L, KYNU, SNX16, EIF3E, PSMD4, FOSB, ZDHHC20, LYRM7, TULP2, EEF1G, PTPN11, STXBP3, TRIQK, BSCL2, TOP2A, BRIX1, ABCC9, PDE4D, LGALS8, PHF3, NID2, OLFM1, RPS6KA5, UNKL, TMX3, MPZ, CAMKK1, IQGAP2, CIRSR, HECW1, SPOPL, EREG, WBP4, KIAA0319, SPP1, TAOK1, TMEM40, ZFP30, CKAP2, USP1, CCDC91, FAM76B, ZNF354C, AHCTF1, VPS50, CUL5, ALMS1, FRMPD4, MKX, RAD54B, ZMAT4, DNAJC2, TNPO1
